Source: Rummagene, which extracts columns of genes from supplementary tables. Genes are given as human symbols even where the study used another organism, and not in the table's order.

Genes (457): A2M, ACTR2, ADA, ADAM10, ADAM11, ADAM12, ADAM15, ADAM17, ADAM23, ADAM28, ADAM9, ADAMTS3, ADM, ADO, AFDN, AGRN, AGT, AGTRAP, AHSG, AIMP1, ALB, ALCAM, ANG, ANGPT1, ANGPT2, ANGPTL1, ANGPTL2, ANGPTL4, ANOS1, ANXA1, ANXA2, APLN, APOA1, APOA2, APOA4, APOB, APOC1, APOC3, APOE, APOO, APP, ARF1, ARF6, ARPC5, ASIP, AVP, B2M, BDNF, BGN, BMP1, BMP10, BMP2, BMP4, BMP5, BMP6, BMP7, BSG, BST1, C1QA, C1QB, C5, CALM1, CALM2, CALM3, CALR, CCL2, CCL21, CCL5, CD14, CD1D, CD200, CD200R1, CD24, CD34, CD47, CD48, CD52, CD55, CD58, CD59, CD99, CDH1, CEACAM1, CFC1, CFH, CGN, CKLF, CLCF1, CLEC11A, CLEC1B, CLEC2A, CNMD, CNTN4, COL11A1, COL13A1, COL14A1, COL15A1, COL16A1, COL18A1, COL1A1, COL1A2, COL21A1, COL22A1, COL24A1, COL26A1, COL27A1, COL2A1, COL3A1, COL4A1, COL4A2, COL4A5, COL4A6, COL5A1, COL5A2, COL6A1, COL6A2, COL6A3, COL6A6, COL8A1, COPA, CP, CSF1, CTHRC1, CUBN, CXADR, CXCL1, CXCL12, CXCL14, CXCL16, CXCL2, CXCL3, CXCL5, CXCL8, CYTL1, DCN, DKK1, DKK3, DLK1, DLL3, DLL4, DNAJB11, DSCAM, DSG2, EDA, EDIL3, EDN1, EFEMP2, EFNA1, EFNA2, EFNA3, EFNA4, EFNA5, EFNB1, EFNB2, EFNB3, EGF, ENTPD1, ETV5, F10, F11R, F13A1, F2, F8, FABP5, FADD, FAM3C, FARP2, FAT4, FBLN1, FBLN2, FBN1, FGA, FGB, FGF1, FGF10, FGF11, FGF12, FGF13, FGF18, FGF2, FGF23, FGF7, FGFR3, FGFR4, FGG, FGL1, FN1, FST, FSTL1, GAL, GAS6, GDF11, GDF15, GNAI2, GNAS, GP1BA, GPC3, GPI, GRN, GSTO1, GSTP1, HAPLN1, HAS2, HBEGF, HDC, HEBP1, HGF, HLA-A, HLA-B, HLA-C, HLA-DMA, HLA-DMB, HLA-DPA1, HLA-DPB1, HLA-DQB1, HLA-DRA, HLA-DRB1, HLA-F, HMGB1, HP, HPX, HRAS, HSP90AA1, HSP90B1, HSPA1A, HSPA4, HSPA8, HSPG2, ICAM1, ICAM2, ICAM3, ICAM4, ICAM5, IGF2, IGFBP4, IGFBP7, IGSF1, IGSF10, IHH, IL11RA, IL16, IL18, IL1B, IL1RAPL1, IL32, INHBA, ITGAV, ITGB2, ITGB3BP, JAG1, JAG2, JAM3, JAML, KITLG, LAMA1, LAMA2, LAMA4, LAMA5, LAMB1, LAMB2, LAMC1, LAMC3, LCN1, LCN2, LGALS1, LGALS3, LGALS3BP, LGALS8, LGALS9, LGI4, LIN7C, LIPC, LIPH, LMAN1, LPL, LRIG1, LRIG2, LRP1B, LRPAP1, LRRC4B, LTB, LTBP1, LTBP3, LUM, LY86, LYZ, MAML2, MDK, MFAP2, MFGE8, MFNG, MIF, MMP1, MMP2, MMP9, MMRN2, MRC1, MSMP, MTMR4, MXRA5, MYL9, NAMPT, NCAM1, NECTIN2, NECTIN3, NID1, NLGN1, NLGN2, NLGN4X, NPPA, NPW, NPY, NRG1, NRG2, NRG3, NRXN1, NRXN3, NTS, NUCB2, NXPH2, OLFM2, OMG, P4HB, PAM, PDAP1, PDGFA, PDGFB, PDGFC, PDGFD, PDPN, PENK, PF4, PGF, PIGF, PKM, PLAT, PLAU, PLG, PLTP, PODXL, PPBP, PRND, PROS1, PRSS1, PRSS2, PSAP, PSEN1, PTDSS1, PTGS2, PTH2, PTN, PTPN6, QDPR, RARRES1, RARRES2, RBP4, RELN, REN, RETN, RGMB, RIMS2, RNASE2, RPS19, RSPO1, RSPO3, RSPO4, RTN4, S100A10, S100A12, S100A4, S100A8, S100A9, S100B, SCGB3A1, SDC2, SECTM1, SELL, SELPLG, SEMA3A, SEMA3C, SEMA3F, SEMA4A, SEMA4B, SEMA4C, SEMA4D, SEMA4G, SEMA5A, SEMA6A, SEMA6B, SEMA6D, SERPINA1, SERPINE1, SERPINE2, SERPINF1, SERPING1, SFRP1, SHANK2, SIRPA, SIRPB2, SLC6A8, SLIT2, SLIT3, SOCS2, SORBS1, SOST, SPARC, SPINK1, SPN, SPON1, SPON2, SPP1, SPTAN1, ST6GAL1, TAC1, TAC3, TAFA4, TCN2, TCTN1, TF, TFPI, TG, TGFB1, TGFB2, TGM2, TGS1, THBS1, THBS4, THY1, TIMD4, TIMP1, TIMP2, TIMP3, TLN1, TNC, TNFSF10, TNFSF12, TNFSF13, TNFSF13B, TNFSF9, TNR, TOR2A, TTR, TXLNA, VCAM1, VCAN, VCL, VEGFA, VEGFB, VEGFC, VGF, VIM, VTN, WNT11, WNT2B, WNT5A, WNT5B, YBX1
Column: 41556_2024_1526_MOESM9_ESM.xlsx-liana_results-ligand_complex

Genes (434): ABCA1, ACKR3, ACKR5, ACTR2, ACVR1, ACVR1B, ACVR2A, ACVRL1, ADAM22, ADAM23, ADCY1, ADCY7, ADCY9, ADGRA2, ADGRE2, ADGRE5, ADGRG1, ADGRG5, ADGRL1, ADGRL4, ADGRV1, ADORA1, ADORA2A, ADORA2B, ADORA3, ADRA2A, ADRB2, AGER, AGTR1, ALK, ALOX5, AMFR, AMHR2, ANTXR1, APLNR, APLP1, APLP2, APP, AQP1, ASGR1, ASGR2, ATP5F1B, ATP6AP2, ATRN, AXL, BAMBI, BCAM, BEX3, BMPR1A, BMPR2, BOC, C1QBP, C5AR1, CACNA1C, CADM1, CALCRL, CANX, CAP1, CAV1, CCBE1, CCR1, CCR10, CCR2, CCR6, CCRL2, CD163, CD180, CD1C, CD2, CD200, CD200R1, CD226, CD244, CD248, CD300LF, CD33, CD36, CD4, CD40, CD44, CD46, CD47, CD63, CD68, CD69, CD7, CD74, CD81, CD82, CD9, CD93, CD99L2, CDH10, CDH11, CDH2, CDH5, CDON, CELSR1, CFC1, CFTR, CHRM3, CLEC12A, CLEC14A, CLEC1B, CLEC2D, CMKLR1, CNTNAP1, COLEC12, CR1, CSF2RA, CSF3R, CXADR, CXCR4, DAG1, DCBLD2, DCC, DCHS1, DDR1, DDR2, DIP2A, DPP4, DSC3, DYSF, EDA2R, EDNRA, EDNRB, EGFR, ENG, ENO1, ENPEP, EPHA2, EPHA3, EPHA4, EPHA6, EPHA7, EPHB1, EPHB2, EPHB3, EPHB4, EPHB6, EPOR, ERAP1, ERBB2, ERBB3, ERBB4, ESAM, F2R, F2RL2, F2RL3, FAS, FCGR2A, FGFR1, FGFR2, FGFR3, FGFR4, FGFRL1, FLT1, FLT4, FPR1, FPR2, FSHR, FZD1, FZD2, FZD3, FZD4, FZD5, FZD6, FZD7, FZD8, GP1BB, GP6, GP9, GPC1, GPC2, GPC4, GPR37, GPR84, GREM2, GRIN2A, GRIN2B, GRIN2D, GRM3, HAVCR1, HAVCR2, HLA-DPA1, HLA-DPB1, HMMR, HRH1, HRH2, IFNAR1, IGDCC4, IGF1R, IGF2R, IL17RC, IL1RAPL1, IL1RAPL2, IL33R, IL6R, INSR, ITGA1, ITGA10, ITGA11, ITGA2, ITGA2B, ITGA3, ITGA4, ITGA5, ITGA6, ITGA7, ITGA9, ITGAL, ITGAM, ITGAV, ITGAX, ITGB1, ITGB2, ITGB3, ITGB5, JAML, JMJD6, KCNQ1, KCNQ3, KCNQ5, KDR, KEL, KIT, KLRD1, KLRF2, KLRG1, KREMEN1, LAMP1, LDLR, LGR4, LIFR, LILRB2, LILRB3, LINGO1, LMBR1L, LPAR1, LPP, LRP1, LRP10, LRP2, LRP4, LRP5, LRP6, LRP8, LRRN3, LSR, LY96, LYVE1, MCAM, MCFD2, MERTK, MET, MFAP3L, MGRN1, MILR1, MPIG6B, MPL, MRC2, MS4A4A, MTTP, MYLK, NCSTN, NECTIN1, NECTIN2, NEO1, NETO2, NGFR, NLGN1, NLGN2, NOTCH1, NOTCH2, NOTCH3, NOTCH4, NPFFR2, NPR1, NPR3, NPY1R, NRCAM, NRP1, NRP2, NRXN1, NRXN3, NT5E, NTRK1, NTRK2, NUCLEOLIN, OCLN, OGFR, OPRM1, P2RY12, P2RY6, PARD3, PDE1B, PDE1C, PDGFRA, PDGFRB, PDPN, PECAM1, PILRA, PILRB, PLAUR, PLD1, PLD2, PLGRKT, PLSCR4, PLXDC1, PLXDC2, PLXNA1, PLXNA2, PLXNA3, PLXNA4, PLXNB1, PLXNB2, PLXND1, PODXL, PROCR, PRTG, PTH1R, PTH2R, PTK7, PTPRA, PTPRB, PTPRC, PTPRD, PTPRF, PTPRG, PTPRJ, PTPRK, PTPRM, PTPRS, PTPRU, PVR, RACK1, RAMP1, RAMP2, RECK, RGMB, RHAG, RHBDF2, RIPK1, RNF43, ROBO1, ROBO2, ROBO3, ROBO4, ROR1, ROR2, RPSA, RTN4RL1, RXRA, RYK, RYR1, RYR2, S1PR1, S1PR3, SCARB1, SCARF1, SCN5A, SCN8A, SDC2, SDC3, SDC4, SELL, SELP, SIGIRR, SIGLEC1, SIGLEC10, SIGLEC5, SIGLEC7, SIRPA, SLC16A1, SLC16A7, SLC1A5, SLC40A1, SMAD3, SMAP1, SMO, SORL1, SORT1, SPN, STAB1, STRA6, STX3, STX4, TACR1, TBXA2R, TEK, TFR2, TFRC, TGFBR1, TGFBR2, TGFBR3, THBD, THY1, TIE1, TLR1, TLR2, TLR4, TLR6, TMEM67, TMIGD3, TNFRSF10A, TNFRSF10B, TNFRSF10C, TNFRSF10D, TNFRSF12A, TNFRSF14, TNFRSF19, TNFRSF1A, TNFRSF1B, TNFRSF21, TNFRSF25, TRADD, TRAF2, TREM2, TREML2, TRPC3, TSPAN12, TSPAN14, TSPAN15, TSPAN17, TSPAN5, TYRO3, UNC5B, UNC5C, UNC5D, VANGL2, VASN, VLDLR, VSIR, ZNRF3
Column: 41556_2024_1526_MOESM9_ESM.xlsx-liana_results-receptor_complex

Paper: PMC11567889
